Paper: PMC2764722
Source: Rummagene, which extracts columns of genes from supplementary tables. Genes are given as human symbols even where the study used another organism, and not in the table's order.

Column: 1743-0003-6-36.nxml--Level_of_injury
Caption: The mean number of training sessions completed by the subjects with SCI over the **1**  Descriptive information of subjects with SCIT4C8C4C6T6C7T9C5T3T5T8L2T10
Genes (9): C6, C5, C7, CD2, CYRIB, CD4, C4A, CD1A, C3

Column: 1743-0003-6-36.nxml--Level_of_injury_1
Caption: The mean number of training sessions completed by the subjects with SCI over the **1**  Descriptive information of subjects with SCIT4C8C4C6T6C7T9C5T3T5T8L2T10
Genes (7): SLC25A5, C4A, C5, C7, C6, CD4, CD1A
